Paper: PMC12627283
Gene lists read by software from the paper's tables and supplementary files (Rummagene). Names were converted to human gene symbols, whatever the organism studied; row order is not kept.

Column: 10571_2025_Article_1629.nxml-Table_1-Gene_symbol; 10571_2025_1629_MOESM5_ESM.xls-Sheet1-Table_S5_Correlation_Coefficient_of_12_hub_genes; 10571_2025_1629_MOESM6_ESM.xls-Sheet1-Table_S6_P_value_of_Pearson_correlation_statistics_of_12_hub_genes
Genes (12): SCD, UQCRFS1, SDHB, PKM, GPI, ABCA1, GOT1, PPARD, LDHA, PPARG, GLUL, PPARA

Column: 10571_2025_1629_MOESM1_ESM.xlsx-Copper_related_genes-Table_S1_Copper_highly_related_genes_from_GeneCards_relevance_score_11
Genes (671): REN, GPI, SOD2, DNAH8, MTOR, INPPL1, UQCRC2, IGFBP3, AHR, MME, SLC25A13, APOA2, TRMU, POMC, DDC, PHKB, MAPK8, GGT1, COX16, PIK3R1, GOT1, MRPS16, GAPDH, HAMP, CYP2J2, BHMT, CYP19A1, CYP2B6, HEPH, CCK, ATP6AP2, SLC16A1, SLC25A3, C3, TCIRG1, LBR, ATP8B1, HBA1, COG1, SLC39A8, HIF1A, F5, AP1S1, HCCS, HBB, CA2, BAAT, ALG14, APOC2, UGT1A6, MOGS, FASN, CLU, APOE, B4GALT1, LMNA, AFP, NFU1, GATM, STS, PAH, XDH, COG5, HMGCR, SUCLG1, SLC35A2, ATP1A1, COASY, ARF1, F8, AP1B1, CYP2R1, PYGL, MPDU1, AGT, CTNNB1, AKT1, GAD1, BCHE, ABCC6, LRP1, G6PC1, PTPN11, SCARB2, RETN, ALG1, CFTR, ALAS2, RBP4, COG8, SLC25A4, SCARB1, CYP2C8, MT-CO2, SLCO1B3, COX7B, COX6B1, AMACR, PDK1, SLC11A2, MB, HSPA5, CYP2C19, FXN, OAT, AOX1, SLC17A5, ATM, PMM2, PRL, CYP3A7, PEX1, AIFM1, ADCYAP1, CASP3, LPA, ESR2, GNAS, CYP3A5, KRAS, NOS2, HAL, PHGDH, NAGLU, DPM1, H6PD, NDUFB8, LCAT, COX6A1, ATP6V1A, GBE1, FDX2, NR1I2, JUN, UGT1A3, GCH1, BRCA1, FABP1, SRD5A3, ALDH9A1, PTPN1, UQCRFS1, ATAD3A, ACAT1, BACE1, MTR, CPOX, HNF1A, DOLK, AMT, APOA1, LCT, ALDH1A1, MAOA, MFN2, COG7, FOXO1, PTEN, UQCC2, AARS1, FAS, VEGFA, PRKAR1A, NAMPT, GNA11, HJV, HNF4A, SLC33A1, SOD3, MT-CO3, PAM, NQO1, PARP1, MYC, GLS, ALDH7A1, STK11, SDHD, OGDH, SLC39A14, NMNAT1, SCP2, ISCA2, MTHFD1, SLC40A1, HMOX1, ATP5F1A, SLC25A12, DNM1L, DMGDH, ALG13, CACNA1S, SUOX, NAT2, CYP24A1, LIPT1, MT-CO1, KL, MTHFR, GYS2, COG4, ACE, CCS, ALG6, NT5E, TXN2, CP, CYP2A6, KCNJ11, PPARG, AKR1B1, UGT1A1, BRAF, GUSB, TSHR, AOC1, LIAS, IL1B, AKT2, EXT1, GLUD1, NEU1, CASR, SHMT1, CST3, IGFBP1, HPRT1, DRD2, PPIG, DNMT1, MT-CYB, SUCLG2, EXT2, HSPA8, TF, SARDH, IAPP, LDHB, EPHX1, SPG7, DLAT, CHAT, PDHB, CTNS, ALPP, MAOB, TNFSF11, SLC46A1, ABCD1, CCL2, HK2, CAT, ACADVL, CYP2A13, PRKAA1, APOH, APOA5, TFAP2A, BMP6, B2M, CXCL8, BMP2, TFR2, CKB, CAV1, FECH, BGLAP, PIK3CG, LRP2, ATP7B, DPM2, ALDH3A2, GNE, SLC35A1, WDR45, AHSG, TYMP, ATP13A2, CCDC22, LEPR, MOCS2, ABCB1, CD38, HFE, OPA1, HSP90AA1, CYP1A2, COX8A, SMPD1, NFS1, MC4R, GFM2, GSTP1, SMS, ALB, PRKACA, ARG1, PIKFYVE, F2, HSD17B4, PHKA1, ADH1C, ALG12, LDHA, PLA2G7, NR1H4, GC, ALG11, ACAA2, KARS1, SCO2, IL6, ALPL, DDOST, CYP1B1, IL1A, LOX, OTC, IGF1, SHMT2, HADHB, SLC39A4, ATP5F1D, CAVIN1, GPX4, VMA12, FGF23, TNF, C19orf12, LOXL1, COMT, VPS33B, PRKCSH, COX20, COXFA4, INSR, HADHA, VKORC1, MTF1, BTK, PLA2G4A, ABCG2, SI, PTGIS, HK1, NPPA, PRKAA2, AOC2, KNG1, IL10, POLG, ADH1B, ABCB7, PINK1, MAPK1, NBAS, COG2, VMA22, CYP3A4, LDLR, CYP27B1, KCNJ10, SELENBP1, GSK3B, PPARA, BMP1, GHRL, ADRB3, GYG1, POR, FGFR1, DBH, PIK3CA, MDH1, ALDOA, LIPG, COX17, COX10, ABCA1, ATP6V0A2, SERPINA1, PYY, MAPT, GNMT, PGAM2, ALDH1B1, CLDN16, SC5D, NAGA, UGDH, HTT, SERPINC1, GPX1, SP1, AKR1C2, SQSTM1, CYP2D6, SLC2A4, CYP2C9, ALDH2, CYP1A1, COX4I1, ECHS1, ZMPSTE24, DPM3, MT3, MT-ATP6, CYC1, ASPA, ESD, TGFB1, UGT1A9, CES1, CRP, LPL, FBN1, PRKN, MVK, IDH2, HSD3B2, CYP2E1, ELN, EPO, NLRP3, CAD, SNCA, SERPINE1, DHDDS, TIMM8A, SLC34A1, G6PD, SLC31A2, CD36, FLNA, RYR1, MMACHC, AKR1A1, CPT2, TFAM, ODC1, TYRP1, PTH, UGT1A4, PLA2G6, ATP7A, CFH, SLC2A1, COQ2, SLC30A10, MMP2, STEAP3, GSTM1, TRPM6, CUL3, PANK2, PRNP, PRKAB1, PNPLA3, AASS, GAA, SCD, SOD1, COMMD1, NOS3, NGLY1, DYRK1B, AGXT, PLCG2, HSD17B10, HSPD1, FH, GPT, IL18, PPOX, GPAM, IDH1, PTS, GOT2, ALG8, ABCC2, SUMF1, ATOX1, DPAGT1, PIGA, PGK1, PYCR1, SREBF1, ISCU, KCNQ1, SLC7A9, EGF, SLC6A9, GANAB, TYMS, SLC22A5, KYNU, CBS, GCSH, MTTP, GCLC, INS, FMO3, AUH, PGM3, SDHB, SCO1, LEP, PON1, BDNF, VCP, GLA, RAF1, AGL, NPY, ATP6V1E1, COX5A, PGM1, FGFR2, ADA, GPD1L, SLC35D1, KCNJ1, DLD, STAT3, MPI, ISCA1, NR1H3, PIK3C2A, SHBG, CYB5R3, PRKAG2, VIPAS39, SEC23B, LIPC, APOA4, SUCLA2, FDX1, ANK2, LAMP2, MAT1A, MT2A, FAH, PTGS2, MAP2K1, EPM2A, ALDH18A1, BCL2, SREBF2, SFTPB, GSS, SLC25A1, AR, UGT2B7, PRDX1, GFAP, CLPB, SDHA, COX15, TKT, TTR, SLC35C1, SURF1, ATP6AP1, FABP2, PKM, FTL, MT1E, IFNG, GSTT1, THRB, AGXT2, TNFRSF11B, CUTC, ALDH1A3, ALOX5, ABCB4, CPT1B, SLC5A1, NPC1, CTSD, PPARD, TXN, ANPEP, APP, BCO1, AHCY, MDH2, ALAD, ADK, ALG2, XIAP, GPHN, PPARGC1A, GARS1, PARK7, TP53, GLRA1, MPO, IDUA, CEL, PDP1, CYP4F2, FOXO3, ACO2, PNP, SLC3A1, ATP4A, AOC3, FABP4, SLC25A20, SLC6A3, CALM1, COX6A2, COA6, FA2H, TPI1, FTH1, TH, ACY1, CD40LG, HRAS, CTSK, SLC12A3, GLUL, PDHX, VDR, C1QBP, F9, ACTB, FARS2, PGAM1, TFRC, SLC31A1, FDFT1, IGF2, CHST6, DHFR, APOB, GCG, CTH, CETP, UCP2, CYCS, GYS1, ADIPOQ, ETFDH, TALDO1, COX11, APOC3, EIF2AK3, SETX, NFE2L2, FAM111A, MAN1B1, NR1H2, NHLRC1, ALG3, DAO, GLDC, SULT1A1, TYR, CDKN3, SLCO1B1, LIPE, HP, CTSA, CS, BCS1L, ESR1, GSR, NR1I3

Column: 10571_2025_1629_MOESM2_ESM.xlsx-Iron_related_genes-Table_S2_Iron_highly_related_genes_from_GeneCards_relevance_score_16
Genes (682): AUH, CIAO2A, MT-ATP6, VAC14, ACAD9, NFU1, CETP, IGF1, YARS2, SLC25A15, SLC30A10, TAT, HBB, GHRL, CLN6, GNPAT, CFTR, SI, APOA5, ABCC8, GBE1, PTGS2, MICU1, LIPA, NR1H2, NPC2, PIK3CA, KRAS, UROD, GAD1, GALK1, DDHD1, FLAD1, PRKN, AGK, MMAB, PKM, MTTP, TLR4, PKLR, CHIT1, TTC19, RRM2B, KIF23, CCL2, PUS1, MT-ND4, MVK, SCD, CALR, MFN2, MYC, SLC19A3, GBA2, LIAS, FTMT, COX10, CYP1A1, PPARA, NQO1, RPIA, IDS, CPT2, ETHE1, SMPD1, NDUFS6, CRAT, TPI1, B2M, LEP, SLC25A42, GLA, ABCD1, NT5C3A, COG2, PNPLA2, TPMT, LRPPRC, ACAA2, ATP7A, UGT1A8, OGFOD3, MIPEP, OTUD5, HEXB, ATIC, BDNF, PLA2G6, PLA2G4A, GPT, GFAP, GBA1, PGM1, NSD1, HMGCS2, ARSB, HP, MELTF, ABCB11, COX5A, FADS2, FBP1, PEX5, F2, KMT2D, PLA2G7, TK2, GSTP1, TMPRSS6, DBH, PPARGC1A, OGFOD1, SPG7, ACADM, GLDC, IDH2, SLC2A2, EPAS1, BEST1, MMUT, UROS, SMARCA2, SOD2, ADSL, GPT2, LPIN2, CISD1, CIAO3, IRS1, SC5D, CDAN1, ITPA, FASN, APOC3, TSFM, CYP2E1, NFS1, MT-CO1, SLC12A3, CYP17A1, ALOX12, ACO2, GCK, POLR3A, GPX4, NDUFB11, MMACHC, CAV1, IVD, EPHX2, STEAP3, PGK1, COX4I1, G6PD, RAI1, ETFA, ACO1, IBA57, SLC25A28, CYP1B1, CLPB, CISD3, BRIP1, BCS1L, SREBF1, SLC25A38, GCH1, WDR45, ABCB6, G6PC3, CYP7B1, LDHA, PTEN, GSTT1, SLC25A13, ALDH3A2, MOCS2, PON1, NUBP2, NHLRC1, ATRX, ISCU, SLCO1B1, PNP, ABHD5, POMC, CYP7A1, TP53, CYC1, C19orf12, NAT2, PTPN11, OPA1, AK1, MTR, H6PD, HNRNPA2B1, LDLR, HMOX1, LMBRD1, TSC1, TYMP, HLA-B, MECP2, CS, HFE, PNPLA8, STK11, ATP6AP1, UMPS, LPL, NAMPT, UQCRQ, COMT, LAMA2, HLCS, SUCLA2, UGT1A1, ALOX15, FAH, HIBCH, FTCD, AKT1, TFRC, SIRT1, CYP2B6, ASL, ALDH2, MCOLN1, NAGA, MTRR, SLC11A2, NFE2L2, COQ7, ACE, SDHA, DES, CIAO1, FXN, PCCB, SLC6A3, LMNA, TNFRSF11B, PDP1, PPIG, ATL1, CUBN, AMPD3, PRKAA2, HPRT1, GNAS, SIL1, ISCA1, SFTPB, FA2H, AGXT, ETFB, PINK1, SLC17A5, SUCLG1, NUBPL, FTH1, CYBRD1, GPD1, FTO, BRCA1, SLC39A14, PDHX, REPS1, RPE65, SRD5A2, SDHB, GSR, VPS13A, TRIM32, SPAST, HADHB, GPX1, KDM6A, DHCR7, TWNK, MTHFD1, BCKDHB, SLC4A1, SLC16A1, CYP2R1, NEU1, LRP1, MB, SUOX, FBXL5, HPX, ADHFE1, CYP11B1, ACSF3, DNMT1, GLB1, GALNS, ACADSB, TMEM70, NDUFS8, CYP1A2, PNPO, DPAGT1, SFTPC, IFNG, NR3C1, CYP2A6, RETN, NR1I2, SPG11, DPYS, CP, ACVR1, SDHAF1, IL10, LIPC, HK1, HEPH, SQSTM1, ARSA, CASR, ALAS2, CYP11B2, COQ9, SLC25A20, GCDH, CAD, CYP27A1, TH, SLC39A8, EGF, GALT, BGLAP, AMACR, SNCA, GSTM1, ACY1, IREB2, APOE, CLPX, CBS, NDUFAB1, EPM2A, IL6, ACSL4, SLC25A37, PC, SLC22A5, AARS2, SERPINE1, GLS, TKFC, XDH, GPI, CYP4F2, FDX2, SEC23B, ABCD3, ALOX5, POLG, ABCB7, EPG5, HMGCR, SOD1, ALDH18A1, ETFDH, NDUFS7, CPOX, ALB, AFG3L2, RBP4, LTF, PEX10, SERAC1, HEXA, LIPE, HBA1, PDK4, ABCD4, GYS1, AKT2, SCP2, BRAF, HSCB, PIK3R1, KIF1A, ALDOA, SLC37A4, GLUD1, PHKA1, GNMT, PNLIP, ARG1, PSEN1, CTSD, SMAD4, GCG, LAMP2, HGD, INS, PNPLA3, MT-CYB, LEPR, ABCB1, PIGA, ATP13A2, ERCC2, DGAT1, CYB5R3, ECHS1, PLOD1, HJV, BTD, PIGV, BMP6, GCLC, DPYD, BCO1, ADIPOQ, NPPA, LYRM4, CYP21A2, FDXR, HPD, ALAD, ISCA2, CYCS, CYP19A1, TGFB1, HBG2, ERFE, WFS1, ATP5F1A, NDUFV2, CAT, ADA, ATM, MAT1A, EPHX1, AMN, FUCA1, AOX1, AMT, CYP2C9, AP4M1, APOA1, PHGDH, MTHFR, APOB, MTOR, KCNJ10, HRAS, PPARG, G6PC1, HSD17B4, HMOX2, PHYH, SERPINA1, COQ8A, IL1B, TTPA, KCNJ11, VKORC1, ZEB2, CTNNB1, SLC39A4, TFR2, FARS2, PEX7, SETD2, DCAF17, ALOX12B, MSMO1, SLC7A7, CYP27B1, ABCG5, CTH, SLC39A1, TAFAZZIN, MMADHC, DPP4, CYP24A1, HSD3B2, MLYCD, GLUL, GGT1, GTPBP2, PAH, LBR, ALDOB, SDHD, SURF1, NDUFS1, CHCHD10, CLCNKB, AKR1D1, CYP2C8, CYP11A1, CPT1A, HIF1A, SOX3, TF, CISD2, FIG4, GAMT, AHCY, SLC46A1, COMMD1, SLC25A32, FLVCR1, OTC, ASS1, ABCA1, MECR, DNAJC19, STAT3, PMM2, ABCA3, GSS, ALDH5A1, MMS19, GNE, SLC52A3, CST3, PANK2, F9, UCP2, PTH, SLC52A2, PFKM, POLG2, FECH, SLC11A1, CYP3A5, ACACA, MPO, LCAT, NPC1, OGFOD2, LDLRAP1, TTR, SLC33A1, GAPDH, FOLR1, GDF15, CD36, COX15, FADS1, MOCS1, DDC, MT-ND1, PDSS1, CYP3A4, HAMP, HBA2, ASAH1, ATP6V0A2, ACOX1, ENPP1, SLC2A1, TPH1, NUBP1, PANK1, DNA2, PMPCA, BOLA3, HNF4A, MED12, TPO, HNF1A, SLC40A1, MAOA, HMBS, APP, SPR, SCO2, MPI, GUSB, PCCA, NDUFS2, UGT1A9, DGUOK, NOS3, PCSK9, DNM1L, REN, CRP, ATP6V1A, PRPS1, CBLIF, CES1, PEX1, TSC2, PNPLA6, MPV17, VLDLR, TRNT1, LYRM7, ARG2, BCHE, POR, DECR1, OCRL, HADH, ALPL, UQCRC2, DLAT, PTGIS, MDH2, CYP2U1, GATA1, MTM1, HADHA, ABCG8, PEX2, TCN2, ATP7B, L2HGDH, FGF23, ABAT, LRP2, CIAO2B, BSCL2, GLRX5, SPTLC1, CYP2C19, INSR, PCK2, DLD, RYR1, NDUFV1, NDUFS3, PRKAA1, FTL, PDSS2, MT-ND2, PPARD, SLC18A2, TYR, TNF, BMP2, GALNT2, SLC19A2, LARS2, KLF1, PIGO, OPA3, NDUFS4, CYP2D6, COASY, DHFR, HSPA9, MMAA, UQCRFS1, SLC19A1, FDX1, TALDO1, PCBD1, NAGLU, GALC, HMGCL, TPP1, ACADVL, PPOX, ALDH7A1, VCP, FH, SETX, LCN2, FDFT1, TFAM, HSPD1, UGT1A6, VDR, DNM2, APRT, GOT1, COQ2, IDUA, ESR1, EPO

Column: 10571_2025_1629_MOESM3_ESM.xlsx-Table_S1-Table_S3_Information_of_26_DECIGs
Genes (26): GFAP, ABCA1, POR, PKM, PPARD, GLUL, RBP4, LAMP2, LDHA, NEU1, MOCS2, PPARG, GOT1, ATP6AP1, HPRT1, GPI, UQCRFS1, STK11, HEPH, MTHFR, SDHB, PPARA, PLA2G4A, SCD, CYC1, KCNJ10
